Paper: PMC13504562
Gene lists read by software from the paper's tables and supplementary files (Rummagene). Names were converted to human gene symbols, whatever the organism studied; row order is not kept.

Column: eh6c00013_si_001.pdf-0-TRMT6
Genes (5): BMI1, CCND1, CD44, PLK1, TWIST1
